Paper: PMC7580003 (part 1 of 2)
Gene lists read by software from the paper's tables and supplementary files (Rummagene). Names were converted to human gene symbols, whatever the organism studied; row order is not kept.

Column: 13073_2020_788_MOESM4_ESM.xlsx-Table_S3-Unnamed_3
Caption: FANTOM5 CAT_geneID. Among the 1503 Wnt-regulated lncRNAs, 1073 were also annotated in FANTOM5 and **4**  Additional file 4: Table S3. Wnt-regulated lncRNA-PCG pairs linked by eQTL SNPs involving 602 Wnt-regulated lncRNAs
Genes (1250): AADAC ABCF1 ABCF2 ABHD12 ABTB1 ACACB ACAD9 ACER2 ACLY ACOT1 ACOT13 ACSS1 ACSS2 ACTR10 ACTR3 ADAM15 ADAMTSL4 ADGRF4 ADRM1 ADSS1 AGRN AHNAK2 AKAP13 AKR1B15 AKT1 AKT1S1 AKTIP ALDH2 ALDH3B1 ALKBH2 ALPK3 ANGPTL4 ANKRD11 ANKRD13D ANKRD27 ANKRD35 ANKRD36 ANKRD36C ANO9 ANXA11 ANXA2R AP2A1 AP2B1 AP4E1 APMAP APOD APOM ARAP1 ARFGEF2 ARHGAP19 ARHGAP27 ARHGAP40 ARHGEF17 ARHGEF19 ARL17A ARL2 ARL4D ARL5B ARL6IP1 ARL8B ARNT ARSA ASAH2 ASAH2B ASB13 ASB4 ASB8 ASL ASPHD2 ATAD3B ATAD3C ATF2 ATF6B ATMIN ATN1 ATP13A3 ATP23 ATP2B1 ATP5IF1 ATP5PO ATP7B ATPSCKMT ATRAID ATXN7L3B AUP1 AURKAIP1 AZIN1 B3GALT6 B3GAT3 B4GALT6 BACC1 BACE2 BAD BAG4 BAG6 BAIAP2 BAIAP3 BAMBI BAZ2B BBS1 BBS4 BCAR3 BCAS4 BCL2L1 BDH2 BEAN1 BECN1 BET1L BEX3 BEX5 BICD1 BIRC3 BIRC5 BMERB1 BMP4 BPTF BRCA1 BRD2 BRD3 BRD7 BRK1 BSG BTN2A1 BTN2A2 BTN3A1 BTN3A2 BTN3A3 C17orf58 C19orf44 C1orf159 C1orf50 C2CD4D C2orf42 C3orf18 C3orf52 C4BPA C5orf34 C6orf62 CA12 CABLES2 CAD CALHM2 CALM1 CAMLG CAPN5 CAPN7 CAPRIN2 CAPS2 CARMIL3 CAST CBR1 CBR3 CBY1 CCDC154 CCDC17 CCDC50 CCDC71L CCDC88B CCDC93 CCDC9B CCHCR1 CCL28 CCM2 CCNC CCNO CCP110 CCR1 CCRL2 CCS CCT8 CD302 CD46 CD55 CD58 CDA CDC34 CDC42 CDC42BPG CDC42EP5 CDCA4 CDIPT CDK10 CDK11B CDKN2B CDON CENPE CENPN CENPX CEP89 CEP97 CFAP119 CFAP251 CFAP276 CFAP298 CFAP70 CFAP96 CFAP97 CGB5 CGB7 CHD1L CHKB CHMP1A CHMP4B CIAO1 CIMAP1B CISD2 CKAP2 CKB CKMT2 CKS2 CLBA1 CLCF1 CLCN6 CLCN7 CLDN10 CLDN15 CLDN3 CLDN4 CLEC2D CLIP3 CMPK1 CNNM3 CNOT2 CNOT9 CNP CNTNAP1 CNTROB COA8 COL17A1 COL28A1 COPG2 COPS3 COQ3 COQ5 COX16 COX20 COX5B COX6A1 CPLANE2 CPLX1 CPNE1 CPSF1 CPT1B CPTP CRCP CREB3L4 CRELD1 CROT CRTC2 CSE1L CSGALNACT2 CSTL1 CTBP1 CTC1 CTHRC1 CTNS CTSF CTSS CTU2 CYBA CYP27A1 CYP27B1 CYP27C1 CYP2D6 CYP4X1 CYREN DAP3 DBF4B DBN1 DBNDD1 DCAKD DCST2 DDHD2 DDOST DDR1 DDRGK1 DDX11 DDX17 DDX18 DEF8 DENND5B DGCR2 DGCR6 DGKQ DHFR DHODH DHX16 DHX58 DHX8 DIS3L DMAC2L DMRTA1 DNAAF9 DNAJC25 DNAJC3 DNAJC9 DNALI1 DNMBP DOC2A DOCK3 DOK3 DOP1B DRC4 DUSP4 DYNC1I2 DYRK4 DZIP1 E2F1 EBPL ECD ECI1 ECM1 EEF1AKMT3 EFNB2 EHD1 EI24 EIF4B EIF4H EIF6 ELF3 ELP2 EMG1 ENDOD1 ENPP5 ENTPD3 ENTPD6 ENTREP3 EOLA1 EPB41L1 EPHA10 EPHA2 EPHB4 EPS15 EPS8L2 ERAP1 ERAP2 ERCC3 ERI1 ERMAP ERP27 ERV3-1 ESRP1 ESS2 ETFB ETFBKMT ETS1 ETV4 EVA1A EXO5 EXOC3 EZH1 F2RL1 F3 FAAH FAAP24 FAHD2B FAM149B1 FAM167A FAM168A FAM174C FAM20C FAM227A FAM43A FAM89A FAM8A1 FANCA FANCD2 FASTKD4 FBXL2 FDPS FGFRL1 FHIP1B FIS1 FITM2 FKBP10 FKBP1A FKBP2 FKBP7 FKBPL FKRP FLCN FLII FLOT1 FLYWCH1 FLYWCH2 FMO5 FNDC10 FOXQ1 FRAT1 FRMD8 FUZ GABPA GABPB2 GAD1 GAK GALC GALNS GALNT3 GALNT4 GARIN1A GATAD1 GATC GBA1 GCC2 GCLC GCLM GCSH GDPD3 GFM1 GFOD2 GGA3 GHRL GINM1 GLDN GLIPR1 GMPR GNA11 GNB5 GNPTG GON4L GPBP1L1 GPR107 GPR173 GPR180 GPR65 GPRASP1 GPT GTF2F2 GTPBP1 GTPBP4 GUSB GVQW3 GZF1 H1-2 H2AC6 H2AJ HAT1 HAX1 HCN3 HDAC10 HDAC5 HEATR1 HECTD2 HECTD4 HEMK1 HERC1 HES4 HEXIM1 HFE HIF1AN HIRIP3 HLA-A HLA-B HLA-C HLA-DMB HLA-DOB HLA-DRA HLA-E HLA-F HM13 HMCES HMGN3 HMGN4 HNRNPA1L2 HOXA2 HOXA3 HOXA5 HOXA6 HOXA9 HOXB3 HOXB6 HOXB7 HOXB9 HOXC8 HOXC9 HPS4 HRAS HSD3B7 HSPA4L HYI IDS IFITM1 IFITM2 IFITM3 IFNE IFT22 IFT88 IGFL2 IGHMBP2 IGSF5 IL15 IL17RD IMPDH1 INF2 INO80B INO80E INPP4B INSIG2 INTS11 IPO8 IRF2BP1 IRF7 ISG15 ITGA1 ITGA2 ITGB1 ITGB2 ITGB6 ITM2C ITPA IVD IWS1 JAG2 JOSD1 JUP KAT8 KATNA1 KAZALD1 KCNAB3 KCNE3 KCNJ11 KCNK1 KCNMB4 KCTD14 KCTD15 KCTD21 KCTD7 KDM5C KIAA0319 KIAA0930 KIF20B KIF22 KIFC2 KLC1 KLC2 KLF7 KLF8 KLHL27 KLHL31 KLHL42 KLK11 KLK5 KLK7 KLLN KLRC2 KNSTRN KPNA2 KRR1 KRT23 KRT7 KRT81 KRT86 KRTCAP3 L2HGDH L3MBTL2 LAMA5 LAPTM4A LARP4B LATS1 LCAT LCN12 LEFTY1 LGALS3 LGALS8 LHFPL2 LIAT1 LIMD1 LIMS1 LLGL2 LMBR1L LMF1 LMF2 LMNTD2 LNX1 LPCAT3 LRP11 LRRC39 LRRC56 LRRC69 LSM1 LTA4H LTBP3 LXN LY6G5B LY6G5C LY6G6C LY75 LYSMD2 LYZ LZTS3 MACC1 MAD1L1 MAEA MANBA MAP2 MAP2K1 MAPK12 MAPK13 MAPK14 MAPK15 MAPK3 MAPKAPK3 MAPRE1 MARCHF2 MARCHF7 MARCHF9 MARK3 MARS2 MAST2 MATN3 MC1R MCIDAS MCM6 MDM4 MED25 MED6 MED8 MELTF METAP1D METTL1 METTL14 METTL21A METTL27 METTL2B MFSD1 MFSD12 MICA MIDN MLF1 MLST8 MLX MMEL1 MMP24 MOB2 MOB4 MOGS MRE11 MRPL14 MRPL21 MRPL35 MRPL39 MRPL42 MRPL48 MRPS16 MRPS25 MRPS7 MTCL1 MTHFR MTREX MTRF1L MUC1 MUC20 MUC4 MUL1 MVB12A MVP MYL12A MYL5 MYL6B MYO1F MYO7B MYO9A MYOM1 NAGA NAGLU NAIF1 NANP NAP1L5 NAPB NAPRT NAV1 NAXE NBN NBR1 NCR3LG1 NDE1 NDUFA6 NDUFAF8 NDUFB11 NDUFB8 NDUFB9 NDUFC2 NDUFS8 NEK3 NEK5 NET1 NFATC3 NIF3L1 NIM1K NINJ2 NINL NMB NMNAT1 NMT1 NNT NOAZFP NOMO1 NPIPA1 NQO2 NRBP1 NRDC NSFL1C NSMCE4A NSUN4 NSUN6 NT5C NT5C3B NTAN1 NTSR1 NUCB2 NUDT13 NUDT14 NUP153 NUP43 NUP85 NXPE3 NXPH4 NXT1 ODF2 OMA1 OSBP2 OSBPL2 OSBPL9 OSER1 OXLD1 P3H1 P3H4 P4HA1 PAAF1 PACS1 PACS2 PAIP1 PAQR5 PATL2 PAX8 PAXBP1 PCGF3 PCK2 PCMT1 PCP4 PCYOX1 PCYT1A PDCD5 PDIA4 PDK2 PDZK1IP1 PEBP1 PELI3 PEX1 PEX12 PGS1 PHACTR4 PHETA2 PHLDA1 PHRF1 PIAS3 PIEZO1 PIGZ PIK3C2B PIK3CD PIK3R3 PINK1 PKD1 PKP3 PLA2R1 PLCB3 PLCD3 PLCL1 PLD6 PLEC PLEKHA3 PLEKHB1 PLEKHM1 PLEKHN1 PLPP1 PLXNA2 PNKP POC1B POLR1A POLR1B POLR2I POLR3H PON2 POP5 POU5F1 PPARA PPFIA1 PPIH PPIL3 PPM1A PPM1G PPP1R13B PPP1R14B PPP1R18 PPP1R2 PPP1R26 PPP1R3C PPP2R5C PRDX5 PRKAB1 PRKAB2 PRKACA PRKAG1 PRKAR2B PRKG2 PRKRA PRMT7 PROC PROCR PRODH PRPF6 PRR7 PRRT3 PRSS22 PRSS36 PRSS53 PRSS8 PRTFDC1 PRXL2A PRXL2B PSD4 PSMB9 PSMC3IP PSMG1 PSORS1C1 PTDSS2 PTGFRN PTK2 PTOV1 PTPN12 PTPRB PUF60 PURB PUS3 PUSL1 PXDC1 PYCR2 RAB1B RAB3IP RAB5B RAB6A RABGEF1 RABL2A RAD51C RAET1E RAET1G RAP2C RARA RASGRF2 RASGRP3 RASSF9 RBL2 RBM48 RBSN RCE1 RDH5 RETREG3 REV3L RFC4 RFTN2 RGS17 RGS2 RHBDD1 RHEBL1 RHOF RHOG RIN1 RIT1 RNASEH2B RNASEH2C RNF10 RNF157 RNF166 RNF223 RNF39 RNF40 RNF5 RNH1 RNPEP RPA3 RPL14 RPLP0 RPP21 RPRD2 RPRM RPS15A RPS25 RPS26 RPS28 RPS5 RPS6KA4 RPS7 RRAD RRAGB RRM2B RTCA RTL8A RUSC1 RWDD2B RWDD3 S100A10 SACK1H SAMD1 SAMD10 SANBR SASS6 SBF2 SCAF11 SCAF4 SCCPDH SCNN1D SCRIB SCRN2 SDCBP2 SDR39U1 SEC31B SECTM1 SELENOO SEMA6C SENP7 SERINC2 SERPINB1 SERPINB6 SERPINB9 SERPINF1 SERPINF2 SERTAD4 SETD4 SEZ6L2 SF3B1 SF3B2 SFTA2 SFXN3 SGMS1 SH2D3A SH3BGRL2 SHC3 SHLD2 SHPK SHTN1 SIN3B SKA2 SKAP1 SKAP2 SKIC2 SLC12A2 SLC12A4 SLC16A1 SLC1A5 SLC25A12 SLC25A17 SLC25A19 SLC25A30 SLC25A39 SLC27A1 SLC2A9 SLC35A3 SLC35E2B SLC35F5 SLC37A4 SLC38A10 SLC38A5 SLC39A11 SLC39A4 SLC39A6 SLC4A11 SLC52A2 SLC52A3 SLC5A6 SLC60A2 SLC7A6 SLX9 SMDT1 SMG5 SMIM10 SMUG1 SNAI3 SNAPC1 SNAPC5 SNPH SNRNP200 SNRNP70 SNX11 SNX17 SNX18 SNX19 SOS2 SPAG1 SPATA2L SPIRE2 SPPL2A SPRYD7 SREBF2 SRPK2 SRRD SSPN SSR3 SSU72 STARD10 STAU1 STIL STK24 STN1 STRN4 STX4 SUMF1 SUN2 SUOX SUPT4H1 SVBP SVIL SYT11 SYT17 TACSTD2 TANGO6 TAP1 TAP2 TARS2 TATDN2 TATDN3 TAX1BP3 TBC1D16 TBC1D17 TBCB TBK1 TBX6 TCEAL9 TCF19 TCF25 TCIRG1 TDP2 TEF TEKTIP1 TENT5A TEX264 TFB1M TGFB1I1 THAP8 THBS1 THBS3 THEM4 THEM6 THNSL1 THSD1 THUMPD3 TIAM2 TIMCC TIMM13 TIMM17A TIMP2 TIPIN TLCD2 TLCD4 TM4SF1 TMC5 TMEM106A TMEM116 TMEM120B TMEM127 TMEM140 TMEM143 TMEM167A TMEM223 TMEM248 TMEM37 TMEM38A TMEM44 TMEM60 TMEM63A TMEM63B TMEM69 TMEM80 TMPO TNNT1 TNS2 TOMM22 TONSL TOP6BL TPM1 TPPP TPST1 TPST2 TRABD TRAF3IP2 TRAF5 TRAPPC1 TRAPPC12 TRAPPC4 TRAPPC9 TRDMT1 TRIAP1 TRIM10 TRIM13 TRIM26 TRIM27 TRIM31 TRIM38 TRIM45 TRIM69 TRIP10 TRMT112 TRMT2A TRPT1 TSC2 TSEN54 TSFM TSKU TSNAXIP1 TSPAN14 TSPAN31 TSPYL2 TTC21B TTC31 TTC32 TTC38 TTC9 TTF2 TTLL10 TTLL4 TUBA1B TUBA1C TUBB3 TUBG1 TUBG2 TUBGCP6 TYMP TYW1 TYW2 UBE2D3 UBE2I UBE2N UBQLN2 UBR5 UBXN4 UBXN7 UCP3 UFSP2 UGGT2 ULBP2 UNC93B1 UNG UQCC1 USP35 USP37 USP45 UTP4 UVSSA VAC14 VAMP2 VARS2 VAT1 VCPKMT VEGFB VHL VIM VKORC1 VKORC1L1 VPS28 VPS36 VPS53 VPS9D1 VSIG10 VSIG10L VWA7 WAC WBP1 WBP2NL WDFY2 WDR11 WDR24 WDR35 WDR37 WDR62 WDR73 WDR74 WDR81 WDR91 WHR1 WLS WNK4 WSB1 WWC1 XPNPEP3 XPO1 XPOT XRCC3 XXYLT1 YEATS4 YIF1A YPEL3 YY1AP1 ZBED8 ZBTB14 ZBTB35 ZBTB45 ZC3H3 ZDHHC11 ZDHHC24 ZFAND5 ZFP57 ZFP69 ZFYVE16 ZFYVE21 ZMYND12 ZNF107 ZNF112 ZNF138 ZNF155 ZNF223 ZNF224 ZNF233 ZNF260 ZNF273 ZNF276 ZNF282 ZNF311 ZNF322 ZNF324B ZNF337 ZNF350 ZNF385C ZNF414 ZNF432 ZNF446 ZNF473 ZNF480 ZNF497 ZNF514 ZNF529 ZNF577 ZNF585B ZNF592 ZNF613 ZNF615 ZNF619 ZNF623 ZNF646 ZNF649 ZNF668 ZNF681 ZNF684 ZNF707 ZNF717 ZNF763 ZNF764 ZNF837 ZNF841 ZRSR2 ZSCAN2 ZWILCH

Column: 13073_2020_788_MOESM4_ESM.xlsx-Table_S3-Unnamed_4
Genes (1250): AADAC ABCF1 ABCF2 ABHD12 ABTB1 ACACB ACAD9 ACER2 ACLY ACOT1 ACOT13 ACSS1 ACSS2 ACTR10 ACTR3 ADAM15 ADAMTSL4 ADGRF4 ADRM1 ADSS1 AGRN AHNAK2 AKAP13 AKR1B15 AKT1 AKT1S1 AKTIP ALDH2 ALDH3B1 ALKBH2 ALPK3 ANGPTL4 ANKRD11 ANKRD13D ANKRD27 ANKRD35 ANKRD36 ANKRD36C ANO9 ANXA11 ANXA2R AP2A1 AP2B1 AP4E1 APMAP APOD APOM ARAP1 ARFGEF2 ARHGAP19 ARHGAP27 ARHGAP40 ARHGEF17 ARHGEF19 ARL17A ARL2 ARL4D ARL5B ARL6IP1 ARL8B ARNT ARSA ASAH2 ASAH2B ASB13 ASB4 ASB8 ASL ASPHD2 ATAD3B ATAD3C ATF2 ATF6B ATMIN ATN1 ATP13A3 ATP23 ATP2B1 ATP5IF1 ATP5PO ATP7B ATPSCKMT ATRAID ATXN7L3B AUP1 AURKAIP1 AZIN1 B3GALT6 B3GAT3 B4GALT6 BACC1 BACE2 BAD BAG4 BAG6 BAIAP2 BAIAP3 BAMBI BAZ2B BBS1 BBS4 BCAR3 BCAS4 BCL2L1 BDH2 BEAN1 BECN1 BET1L BEX3 BEX5 BICD1 BIRC3 BIRC5 BMERB1 BMP4 BPTF BRCA1 BRD2 BRD3 BRD7 BRK1 BSG BTN2A1 BTN2A2 BTN3A1 BTN3A2 BTN3A3 C17orf58 C19orf44 C1orf159 C1orf50 C2CD4D C2orf42 C3orf18 C3orf52 C4BPA C5orf34 C6orf62 CA12 CABLES2 CAD CALHM2 CALM1 CAMLG CAPN5 CAPN7 CAPRIN2 CAPS2 CARMIL3 CAST CBR1 CBR3 CBY1 CCDC154 CCDC17 CCDC50 CCDC7 CCDC71L CCDC88B CCDC93 CCDC9B CCHCR1 CCL28 CCM2 CCNC CCNO CCP110 CCR1 CCRL2 CCS CCT8 CD302 CD46 CD55 CD58 CDA CDC34 CDC42 CDC42BPG CDC42EP5 CDCA4 CDIPT CDK10 CDK11B CDKN2B CDON CENPE CENPN CEP89 CEP97 CFAP119 CFAP251 CFAP276 CFAP298 CFAP70 CFAP96 CFAP97 CGB5 CGB7 CHD1L CHKB CHMP1A CHMP4B CIAO1 CIMAP1B CISD2 CKAP2 CKB CKMT2 CKS2 CLBA1 CLCF1 CLCN6 CLCN7 CLDN10 CLDN15 CLDN3 CLDN4 CLEC2D CLIP3 CMPK1 CNNM3 CNOT2 CNOT9 CNP CNTNAP1 CNTROB COA8 COL17A1 COL28A1 COPG2 COPS3 COQ3 COQ5 COX16 COX20 COX5B COX6A1 CPLANE2 CPLX1 CPNE1 CPSF1 CPT1B CPTP CRCP CREB3L4 CRELD1 CROT CRTC2 CSE1L CSGALNACT2 CSTL1 CTBP1 CTC1 CTHRC1 CTNS CTSF CTSS CTU2 CYBA CYP27A1 CYP27B1 CYP27C1 CYP2D6 CYP4X1 CYREN DAP3 DBF4B DBN1 DBNDD1 DCAKD DCST2 DDHD2 DDOST DDR1 DDRGK1 DDX11 DDX17 DDX18 DEF8 DENND5B DGCR2 DGCR6 DGKQ DHFR DHODH DHX16 DHX58 DHX8 DIS3L DMAC2L DMRTA1 DNAAF9 DNAJC25 DNAJC3 DNAJC9 DNALI1 DNMBP DOC2A DOCK3 DOK3 DOP1B DRC4 DUSP4 DYNC1I2 DYRK4 DZIP1 E2F1 EBPL ECD ECI1 ECM1 EEF1AKMT3 EFNB2 EHD1 EI24 EIF4B EIF4H EIF6 ELF3 ELP2 EMG1 ENDOD1 ENPP5 ENTPD3 ENTPD6 ENTREP3 EOLA1 EPB41L1 EPHA10 EPHA2 EPHB4 EPS15 EPS8L2 ERAP1 ERAP2 ERCC3 ERI1 ERMAP ERP27 ERV3-1 ESRP1 ESS2 ETFB ETFBKMT ETS1 ETV4 EVA1A EXO5 EXOC3 EZH1 F2RL1 F3 FAAH FAAP24 FAHD2B FAM149B1 FAM167A FAM168A FAM174C FAM20C FAM227A FAM43A FAM89A FAM8A1 FANCA FANCD2 FASTKD4 FBXL2 FDPS FGFRL1 FHIP1B FIS1 FITM2 FKBP10 FKBP1A FKBP2 FKBP7 FKBPL FKRP FLCN FLII FLOT1 FLYWCH1 FLYWCH2 FMO5 FNDC10 FOXQ1 FRAT1 FRMD8 FUZ GABPA GABPB2 GAD1 GAK GALC GALNS GALNT3 GALNT4 GARIN1A GATAD1 GATC GBA1 GCC2 GCLC GCLM GCSH GDPD3 GFM1 GFOD2 GGA3 GHRL GINM1 GLDN GLIPR1 GMPR GNA11 GNB5 GNPTG GON4L GPBP1L1 GPR107 GPR173 GPR180 GPR65 GPRASP1 GPT GTF2F2 GTPBP1 GTPBP4 GUSB GZF1 H1-2 H2AC6 H2AJ HAT1 HAX1 HCN3 HDAC10 HDAC5 HEATR1 HECTD2 HECTD4 HEMK1 HERC1 HES4 HEXIM1 HFE HIF1AN HIRIP3 HLA-A HLA-B HLA-C HLA-DMB HLA-DOB HLA-DRA HLA-E HLA-F HM13 HMCES HMGN3 HMGN4 HNRNPA1L2 HOXA2 HOXA3 HOXA5 HOXA6 HOXA9 HOXB3 HOXB6 HOXB7 HOXB9 HOXC8 HOXC9 HPS4 HRAS HSD3B7 HSPA4L HYI IDS IFITM1 IFITM2 IFITM3 IFNE IFT22 IFT88 IGFL2 IGHMBP2 IGSF5 IL15 IL17RD IMPDH1 INF2 INO80B INO80E INPP4B INSIG2 INTS11 IPO8 IRF2BP1 IRF7 ISG15 ITGA1 ITGA2 ITGB1 ITGB2 ITGB6 ITM2C ITPA IVD IWS1 JAG2 JOSD1 JUP KAT8 KATNA1 KAZALD1 KCNAB3 KCNE3 KCNJ11 KCNK1 KCNMB4 KCTD14 KCTD15 KCTD21 KCTD7 KDM5C KIAA0319 KIAA0930 KIF20B KIF22 KIFC2 KLC1 KLC2 KLF7 KLF8 KLHL27 KLHL31 KLHL42 KLK11 KLK5 KLK7 KLLN KLRC2 KNSTRN KPNA2 KRR1 KRT23 KRT7 KRT81 KRT86 KRTCAP3 L2HGDH L3MBTL2 LAMA5 LAPTM4A LARP4B LATS1 LCAT LCN12 LEFTY1 LGALS3 LGALS8 LHFPL2 LIAT1 LIMD1 LIMS1 LLGL2 LMBR1L LMF1 LMF2 LMNTD2 LNX1 LPCAT3 LRP11 LRRC39 LRRC56 LRRC69 LSM1 LTA4H LTBP3 LXN LY6G5B LY6G5C LY6G6C LY75 LYSMD2 LYZ LZTS3 MACC1 MAD1L1 MAEA MANBA MAP2 MAP2K1 MAPK12 MAPK13 MAPK14 MAPK15 MAPK3 MAPKAPK3 MAPRE1 MARK3 MARS2 MAST2 MATN3 MC1R MCIDAS MCM6 MDM4 MED25 MED6 MED8 MELTF METAP1D METTL1 METTL14 METTL21A METTL27 METTL2B MFSD1 MFSD12 MICA MIDN MLF1 MLST8 MLX MMEL1 MMP24 MOB2 MOB4 MOGS MRE11 MRPL14 MRPL21 MRPL35 MRPL39 MRPL42 MRPL48 MRPS16 MRPS25 MRPS7 MTCL1 MTHFR MTREX MTRF1L MUC1 MUC20 MUC4 MUL1 MVB12A MVP MYL12A MYL5 MYL6B MYO1F MYO7B MYO9A MYOM1 NAGA NAGLU NAIF1 NANP NAP1L5 NAPB NAPRT NAV1 NAXE NBN NBR1 NCR3LG1 NDE1 NDUFA6 NDUFAF8 NDUFB11 NDUFB8 NDUFB9 NDUFC2 NDUFS8 NEK3 NEK5 NET1 NFATC3 NIF3L1 NIM1K NINJ2 NINL NMB NMNAT1 NMT1 NNT NOAZFP NOMO1 NOMO2 NPIPA1 NQO2 NRBP1 NRDC NSFL1C NSMCE4A NSUN4 NSUN6 NT5C NT5C3B NTAN1 NTSR1 NUCB2 NUDT13 NUDT14 NUP153 NUP43 NUP85 NXPE3 NXPH4 NXT1 ODF2 OMA1 OSBP2 OSBPL2 OSBPL9 OSER1 OXLD1 P3H1 P3H4 P4HA1 PAAF1 PACS1 PACS2 PAIP1 PAQR5 PATL2 PAX8 PAXBP1 PCGF3 PCK2 PCMT1 PCP4 PCYOX1 PCYT1A PDCD5 PDIA4 PDK2 PDZK1IP1 PEBP1 PELI3 PEX1 PEX12 PGS1 PHACTR4 PHETA2 PHLDA1 PHRF1 PIAS3 PIEZO1 PIGZ PIK3C2B PIK3CD PIK3R3 PINK1 PKD1 PKP3 PLA2R1 PLCB3 PLCD3 PLCL1 PLD6 PLEC PLEKHA3 PLEKHB1 PLEKHM1 PLEKHN1 PLPP1 PLXNA2 PNKP POC1B POLR1A POLR1B POLR2I POLR3H PON2 POP5 POU5F1 PPARA PPFIA1 PPIH PPIL3 PPM1A PPM1G PPP1R13B PPP1R14B PPP1R18 PPP1R2 PPP1R26 PPP1R3C PPP2R5C PRDX5 PRKAB1 PRKAB2 PRKACA PRKAG1 PRKAR2B PRKG2 PRKRA PRMT7 PROC PROCR PRODH PRPF6 PRR7 PRRT3 PRSS22 PRSS36 PRSS53 PRSS8 PRTFDC1 PRXL2A PRXL2B PSD4 PSMB9 PSMC3IP PSMG1 PSORS1C1 PTDSS2 PTGFRN PTK2 PTOV1 PTPN12 PTPRB PUF60 PURB PUS3 PUSL1 PXDC1 PYCR2 RAB1B RAB3IP RAB5B RAB6A RABGEF1 RABL2A RAD51C RAET1E RAET1G RAP2C RARA RASGRF2 RASGRP3 RASSF9 RBL2 RBM48 RBSN RCE1 RDH5 RETREG3 REV3L RFC4 RFTN2 RGS17 RGS2 RHBDD1 RHEBL1 RHOF RHOG RIN1 RIT1 RNASEH2B RNASEH2C RNF10 RNF157 RNF166 RNF223 RNF39 RNF40 RNF5 RNH1 RNPEP RPA3 RPL14 RPLP0 RPP21 RPRD2 RPRM RPS15A RPS25 RPS26 RPS28 RPS5 RPS6KA4 RPS7 RRAD RRAGB RRM2B RTCA RTL8A RUSC1 RWDD2B RWDD3 S100A10 SACK1H SAMD1 SAMD10 SANBR SASS6 SBF2 SCAF11 SCAF4 SCCPDH SCNN1D SCO2 SCRIB SCRN2 SDCBP2 SDR39U1 SEC31B SECTM1 SELENOO SEMA6C SENP7 SERINC2 SERPINB1 SERPINB6 SERPINB9 SERPINF1 SERPINF2 SERTAD4 SETD4 SEZ6L2 SF3B1 SF3B2 SFTA2 SFXN3 SGMS1 SH2D3A SH3BGRL2 SHC3 SHLD2 SHPK SHTN1 SIN3B SKA2 SKAP1 SKAP2 SKIC2 SLC12A2 SLC12A4 SLC16A1 SLC1A5 SLC25A12 SLC25A17 SLC25A19 SLC25A30 SLC25A39 SLC27A1 SLC2A9 SLC35A3 SLC35E2B SLC35F5 SLC37A4 SLC38A10 SLC38A5 SLC39A11 SLC39A4 SLC39A6 SLC4A11 SLC52A2 SLC52A3 SLC5A6 SLC60A2 SLC7A6 SLX9 SMDT1 SMG5 SMIM10 SMUG1 SNAI3 SNAPC1 SNAPC5 SNPH SNRNP200 SNRNP70 SNX11 SNX17 SNX18 SNX19 SOS2 SPAG1 SPATA2L SPIRE2 SPPL2A SPRYD7 SREBF2 SRPK2 SRRD SSPN SSR3 SSU72 STARD10 STAU1 STIL STK24 STN1 STRN4 STX4 SUMF1 SUN2 SUOX SUPT4H1 SVBP SVIL SYT11 SYT17 TACSTD2 TANGO6 TAP1 TAP2 TARS2 TATDN2 TATDN3 TAX1BP3 TBC1D16 TBC1D17 TBC1D7 TBCB TBK1 TBX6 TCEAL9 TCF19 TCF25 TCIRG1 TDP2 TEF TEKTIP1 TENT5A TEX264 TFB1M TGFB1I1 THAP8 THBS1 THBS3 THEM4 THEM6 THNSL1 THSD1 THUMPD3 TIAM2 TIMCC TIMM13 TIMM17A TIMP2 TIPIN TLCD2 TLCD4 TM4SF1 TMC5 TMEM106A TMEM116 TMEM120B TMEM127 TMEM140 TMEM143 TMEM167A TMEM223 TMEM248 TMEM37 TMEM38A TMEM44 TMEM60 TMEM63A TMEM63B TMEM69 TMEM80 TMPO TNNT1 TNS2 TOMM22 TONSL TOP6BL TPM1 TPPP TPST1 TPST2 TRABD TRAF3IP2 TRAF5 TRAPPC1 TRAPPC12 TRAPPC4 TRAPPC9 TRDMT1 TRIAP1 TRIM10 TRIM13 TRIM26 TRIM27 TRIM31 TRIM38 TRIM45 TRIM69 TRIP10 TRMT112 TRMT2A TRPT1 TSC2 TSEN54 TSFM TSKU TSNAXIP1 TSPAN14 TSPAN31 TSPYL2 TTC21B TTC31 TTC32 TTC38 TTC9 TTF2 TTLL10 TTLL4 TUBA1B TUBA1C TUBB3 TUBG1 TUBG2 TUBGCP6 TYMP TYW1 TYW2 UBE2D3 UBE2I UBE2N UBQLN2 UBR5 UBXN4 UBXN7 UCP3 UFSP2 UGGT2 ULBP2 UNC93B1 UNG UQCC1 USP35 USP37 USP45 UTP4 UVSSA VAC14 VAMP2 VARS2 VAT1 VCPKMT VEGFB VHL VIM VKORC1 VKORC1L1 VPS28 VPS36 VPS53 VPS9D1 VSIG10 VSIG10L VWA7 WAC WBP1 WBP2NL WDFY2 WDR11 WDR24 WDR35 WDR37 WDR62 WDR73 WDR74 WDR81 WDR91 WHR1 WLS WNK4 WSB1 WWC1 XPNPEP3 XPO1 XPOT XRCC3 XXYLT1 YEATS4 YIF1A YPEL3 YY1AP1 ZBED8 ZBTB14 ZBTB35 ZBTB45 ZC3H3 ZDHHC11 ZDHHC24 ZFAND5 ZFP57 ZFP69 ZFYVE16 ZFYVE21 ZMYND12 ZNF107 ZNF112 ZNF117 ZNF138 ZNF155 ZNF223 ZNF224 ZNF233 ZNF260 ZNF273 ZNF276 ZNF282 ZNF311 ZNF322 ZNF324B ZNF337 ZNF350 ZNF385C ZNF414 ZNF432 ZNF446 ZNF473 ZNF480 ZNF497 ZNF514 ZNF529 ZNF577 ZNF585B ZNF592 ZNF613 ZNF615 ZNF619 ZNF623 ZNF646 ZNF649 ZNF668 ZNF681 ZNF684 ZNF707 ZNF717 ZNF763 ZNF764 ZNF837 ZNF841 ZRSR2 ZSCAN2 ZWILCH

Column: 13073_2020_788_MOESM7_ESM.xlsx-gprofiler_cluster_BP_61-intersection
Caption: the lowest distance to the other clustering results, i.e., the most representative (Additional file **7**)  Additional file 7: Table S6. Time-series clustering results and Gene Ontology functional enrichment analysis for significant biological processes of each cluster
Genes (6): CMPK2 DTX3L PARP9 RSAD2 RTP4 SP100

Column: 13073_2020_788_MOESM9_ESM.xlsx-PCG_in_vitro_screen-Gene; 13073_2020_788_MOESM9_ESM.xlsx-PCG_in_vivo_screen-Gene
Caption: sub-libraries using MAGeCK count function [48] with non-targeting control sgRNA for normalization (Additional file **9**)  Additional file 9: Table S8. Normalized sgRNA read counts from in vivo and in vitro CRISPRi screens
Genes (634): AAR2 ABCD4 ABHD11 ABHD16B ACACB ACAP3 ACKR5 ACTR1B ACVR1 ADAM15 ADAMTS6 ADAMTSL4 ADAP2 ADNP ADRM1 AFDN AGO2 ALG8 ALKBH6 ALOX12 AMN1 ANKMY1 ANKRD42 ANXA11 ANXA2R AP2B1 APC AQP2 AQP5 AQP6 ARAP1 ARFGAP2 ARHGAP5 ARHGEF17 ARHGEF5 ARID2 ARID4A ARL2BP ARL4D ARMC5 ARMH4 ARRDC3 ASCC3 ASF1B ASXL1 ATE1 ATG16L2 ATMIN ATP23 ATP5PO ATP6AP1 ATP6V0E2 ATXN1 ATXN7L3 AXIN1 B4GALT6 BACC1 BACE2 BAHCC1 BAIAP2 BAZ2B BCAM BCAN BHLHE40 BHLHE41 BICD1 BOLA2B BRMS1 BRPF3 BSG BST2 BTBD7 C1orf198 C2CD4D CA12 CAPN1 CAPRIN2 CCDC89 CCNL2 CCNO CCRL2 CD151 CD2AP CD44 CD63 CDC20 CDK10 CDKN2A CDPF1 CEACAM20 CEBPB CENATAC CEP170B CEP72 CFAP410 CGB7 CHMP4B CHPF2 CHRAC1 CIMAP1B CIMIP2A CKAP2 CKB CLCF1 CLDN20 CLDN9 CMTM8 CNN3 COASY COL14A1 COL18A1 COPS8 COQ7 CORO1A CPNE8 CRB3 CREB1 CREB3L4 CREBZF CRIM1 CRLS1 CROT CRTC2 CSNK1A1 CSRP1 CST3 CTBP1 CTNNB1 CTSD CTTN CUL1 CYREN DARS1 DDN DDOST DDTL DEPDC1 DHRS12 DHRS3 DHX35 DIO3 DMTF1 DNAJC3 DOCK3 DPH5 DPP3 DUSP28 DUSP5 DUSP6 DUSP8 DVL1 DYNC2I2 DYNLT2B EDEM1 EFCAB8 EFHD2 EHD1 EHMT1 EIF3J EIF4A2 EIF6 ELF3 ELK1 ELOVL1 EMG1 EMSY ENO4 ENPP4 EOLA1 EOLA2 EPHA2 EPHA4 EPS15 ERBIN ESRP1 ESRP2 EVA1B EXO5 F2R FAM111A FAM151B FAM174C FBXL22 FBXO5 FCAMR FCMR FGF3 FGGY FKBP2 FLVCR1 FOSL2 FOXA2 FOXD2 FOXE3 FOXF2 FOXJ1 FOXP1 FOXQ1 FRG2C FUT8 FXYD2 FZD4 FZD5 FZD6 GAD1 GALNT3 GALNT8 GARIN1A GAS2L2 GATA2 GCLC GCSAM GDI1 GET4 GGA3 GHRL GINS2 GJD3 GLIPR1L1 GNRH1 GPBAR1 GPBP1L1 GRK2 GSTT2B GTF3C2 GTPBP6 GZF1 H1-10 H2AC11 H2AC19 H2AJ H2BC11 H3C15 H4C16 HAL HAS2 HERPUD1 HERPUD2 HES4 HEXA HNF4A HOXA2 HOXA9 HOXB2 HOXC11 HOXD3 HOXD8 HSD17B1 HYI ID2 ID3 IDI2 IDS IFITM3 IGF2BP3 IGFBP1 IHH IL17D IMMT INF2 INSIG1 INTS11 IRF2 IRF2BPL IRS1 ISG15 ISM1 ITGA3 ITGB2 JRK JTB KAT8 KAZALD1 KCNA7 KCNJ11 KCNK1 KCTD13 KHDRBS1 KIF23 KLC2 KLHDC7B KLK10 KLK11 KLK6 KLK7 KMT2E KPTN KRT12 KRT18 KRT8 KRT86 LAMP5 LARP6 LBX2 LEMD3 LENG8 LETM2 LHX1 LIF LIMS1 LIN7C LIN9 LIPT2 LMF1 LMNB2 LPP LRIF1 LRRC49 LY6E LY6H LYZ MAFG MAGEB17 MALT1 MAP3K2 MAP3K9 MAPK15 MAPKAPK5 MAZ MCIDAS MCPH1 MDM4 MED13 MED26 MEIS2 MFNG MIB2 MICA MICALL2 MID1IP1 MIF4GD MIOS MLIP MMADHC MNX1 MOCOS MOCS2 MORC2 MROH6 MRPL20 MRPL35 MRPS35 MRPS7 MTA1 MTX1 MUC17 MUC4 MVB12A MVD MVP MYEOV MYL12A MYL12B MYO18A MYO1G MZB1 NDUFV1 NECTIN1 NELFB NHSL1 NNT NOM1 NPPA NQO2 NR2C2 NR2F1 NRP1 NRSN2 NSD3 NTF4 NTSR1 NUDT13 NUDT19 NUDT4 NUP153 NUP50 NXF1 NXT1 ODC1 OR2A7 ORC2 OSER1 OSR2 OTUD6B OXR1 P2RY2 P4HA1 PAGR1 PANK1 PAPOLA PAXIP1 PCCA PCGF1 PCGF2 PCMTD1 PCNA PDCD6IP PDE9A PDK2 PDX1 PELI2 PEX26 PFKP PGBDF PGLS PHB2 PIGM PIK3R3 PKD1L1 PLA2G15 PLAAT2 PLBD1 PLCB3 PLS3 PLXNB2 PMEPA1 PNISR POLD3 POLR2A POLR2L POMZP3 PORCN POU2AF3 PPP1R14B PPP1R26 PPP1R3B PRDM16 PRKAB2 PRKG1 PROB1 PROZ PRR7 PRRT2 PRRT3 PRSS22 PRTFDC1 PRXL2B PSCA PSMA7 PSMB3 PSMG3 PTGES2 PTOV1 PXDC1 PYGB RAB11B RAB11FIP2 RAB13 RAB1B RAB42 RAB43 RAB6A RAI1 RALA RAP2A RAP2C RASGRF2 RASL10A RASSF5 RASSF7 RBPMS RDH16 RDH5 RFX5 RGS2 RGS6 RHOF RIPK2 RNASEH1 RNASEK RNF19A RNF32 RNPEPL1 RNPS1 RPL10 RPL14 RPS6 RRM2B RRN3 RSBN1L RUSC1 SACK1A SACK1H SAMD11 SAMD12 SAPCD1 SCAMP1 SCO2 SDC4 SDCBP2 SEMA5A SERTAD4 SETD1B SETD5 SGMS1 SH2D4B SH3BGRL2 SHCBP1 SIPA1L1 SIRT7 SIX1 SLC12A2 SLC16A1 SLC1A5 SLC20A1 SLC25A23 SLC25A6 SLC35A3 SLC39A1 SLC44A3 SLC4A11 SLC67A1 SLC71A1 SLCO4A1 SLFNL1 SLK SLMAP SLX1A SLX9 SMARCC2 SMARCE1 SMG1 SNTB1 SOCS3 SOD1 SOX21 SOX8 SP140L SP5 SPATA24 SPTAN1 SSPN ST3GAL1 ST3GAL4 STARD10 STIM1 STK3 STK32A STPG3 STT3B SUDS3 SUGT1 SYNE4 SYNJ1 TAF4 TAGLN2 TAOK3 TBC1D28 TEFM TEKTIP1 TET3 TFIP11 TGFBRAP1 THBS3 TINAGL1 TIPARP TLCD2 TM4SF1 TMC5 TMEM147 TMEM165 TMEM167B TMEM179B TMEM184A TMEM223 TMEM44 TMEM51 TMEM69 TMPO TNFRSF14 TNK2 TNRC18 TONSL TOR1AIP1 TOR1AIP2 TPD52L2 TPRG1 TPT1 TRAF7 TRIM37 TRIM39 TRMT61A TSLIG2 TSPAN4 TTC9 TTF2 TTLL10 TTLL2 TUBA1B TUFT1 TYMP UBD UBE2I UBTF UNC79 UPP2 USF2 USP2 USP34 USP43 UXT VAMP1 VIM VPS13B VPS28 VPS36 VPS9D1 VRTN VSIG10L WAC WARS2 WDR11 WDR81 YAP1 YEATS4 ZBED5 ZBTB11 ZBTB35 ZC3H12A ZCCHC9 ZEB1 ZMYND8 ZNF143 ZNF225 ZNF254 ZNF276 ZNF407 ZNF566 ZNF584 ZNF691 ZNF703 ZNF850 ZNFX1 ZYX

Column: 13073_2020_788_MOESM10_ESM.xlsx-PCG_in_vitro_screen-id; 13073_2020_788_MOESM10_ESM.xlsx-PCG_in_vivo_screen-id
Caption: best performing sgRNA [48]. We classified genes as hits if their associated FDR < **10**  Additional file 10: Table S9. Gene level screen results of Wnt-regulated lncRNAs and protein-coding gens that have TSS within 1 kb of the TSS of Wnt-regulated lncRNAs from in vivo and in vitro CRISPRi screens
Genes (635): AAR2 ABCD4 ABHD11 ABHD16B ACACB ACAP3 ACKR5 ACTR1B ACVR1 ADAM15 ADAMTS6 ADAMTSL4 ADAP2 ADNP ADRM1 AFDN AGO2 ALG8 ALKBH6 ALOX12 AMN1 ANKMY1 ANKRD42 ANXA11 ANXA2R AP2B1 APC AQP2 AQP5 AQP6 ARAP1 ARFGAP2 ARHGAP5 ARHGEF17 ARHGEF5 ARID2 ARID4A ARL2BP ARL4D ARMC5 ARMH4 ARRDC3 ASCC3 ASF1B ASXL1 ATE1 ATG16L2 ATMIN ATP23 ATP5PO ATP6AP1 ATP6V0E2 ATXN1 ATXN7L3 AXIN1 B4GALT6 BACC1 BACE2 BAHCC1 BAIAP2 BAZ2B BCAM BCAN BHLHE40 BHLHE41 BICD1 BOLA2B BRMS1 BRPF3 BSG BST2 BTBD7 C1orf198 C2CD4D CA12 CAPN1 CAPRIN2 CCDC89 CCNL2 CCNO CCRL2 CD151 CD2AP CD44 CD63 CDC20 CDK10 CDKN2A CDPF1 CEACAM20 CEBPB CENATAC CEP170B CEP72 CFAP410 CGB7 CHMP4B CHPF2 CHRAC1 CIMAP1B CIMIP2A CKAP2 CKB CLCF1 CLDN20 CLDN9 CMTM8 CNN3 COASY COL14A1 COL18A1 COPS8 COQ7 CORO1A CPNE8 CRB3 CREB1 CREB3L4 CREBZF CRIM1 CRLS1 CROT CRTC2 CSNK1A1 CSRP1 CST3 CTBP1 CTNNB1 CTSD CTTN CUL1 CYREN DARS1 DDN DDOST DDTL DEPDC1 DHRS12 DHRS3 DHX35 DIO3 DMTF1 DNAJC3 DOCK3 DPH5 DPP3 DUSP28 DUSP5 DUSP6 DUSP8 DVL1 DYNC2I2 DYNLT2B EDEM1 EFCAB8 EFHD2 EHD1 EHMT1 EIF3J EIF4A2 EIF6 ELF3 ELK1 ELOVL1 EMG1 EMSY ENO4 ENPP4 EOLA1 EOLA2 EPHA2 EPHA4 EPS15 ERBIN ESRP1 ESRP2 EVA1B EXO5 F2R FAM111A FAM151B FAM174C FBXL22 FBXO5 FCAMR FCMR FGF3 FGGY FKBP2 FLVCR1 FOSL2 FOXA2 FOXD2 FOXE3 FOXF2 FOXJ1 FOXP1 FOXQ1 FRG2C FUT8 FXYD2 FZD4 FZD5 FZD6 GAD1 GALNT3 GALNT8 GARIN1A GAS2L2 GATA2 GCLC GCSAM GDI1 GET4 GGA3 GHRL GINS2 GJD3 GLIPR1L1 GNRH1 GPBAR1 GPBP1L1 GRK2 GSTT2B GTF3C2 GTPBP6 GZF1 H1-10 H2AC11 H2AC19 H2AJ H2BC11 H3C15 H4C16 HAL HAS2 HERPUD1 HERPUD2 HES4 HEXA HNF4A HOXA2 HOXA9 HOXB2 HOXC11 HOXD3 HOXD8 HSD17B1 HYI ID2 ID3 IDI2 IDS IFITM3 IGF2BP3 IGFBP1 IHH IL17D IMMT INF2 INSIG1 INTS11 IRF2 IRF2BPL IRS1 ISG15 ISM1 ITGA3 ITGB2 JRK JTB KAT8 KAZALD1 KCNA7 KCNJ11 KCNK1 KCTD13 KHDRBS1 KIF23 KLC2 KLHDC7B KLK10 KLK11 KLK6 KLK7 KMT2E KPTN KRT12 KRT18 KRT8 KRT86 LAMP5 LARP6 LBX2 LEMD3 LENG8 LETM2 LHX1 LIF LIMS1 LIN7C LIN9 LIPT2 LMF1 LMNB2 LPP LRIF1 LRRC49 LY6E LY6H LYZ MAFG MAGEB17 MALT1 MAP3K2 MAP3K9 MAPK15 MAPKAPK5 MAZ MCIDAS MCPH1 MDM4 MED13 MED26 MEIS2 MFNG MIB2 MICA MICALL2 MID1IP1 MIF4GD MIOS MLIP MMADHC MNX1 MOCOS MOCS2 MORC2 MROH6 MRPL20 MRPL35 MRPS35 MRPS7 MTA1 MTX1 MUC17 MUC4 MVB12A MVD MVP MYEOV MYL12A MYL12B MYO18A MYO1G MZB1 NDUFV1 NECTIN1 NELFB NHSL1 NNT NOM1 NPPA NQO2 NR2C2 NR2F1 NRP1 NRSN2 NSD3 NTF4 NTSR1 NUDT13 NUDT19 NUDT4 NUP153 NUP50 NXF1 NXT1 ODC1 OR2A7 ORC2 OSER1 OSR2 OTUD6B OXR1 P2RY2 P4HA1 PAGR1 PANK1 PAPOLA PAXIP1 PCCA PCGF1 PCGF2 PCMTD1 PCNA PDCD6IP PDE9A PDK2 PDX1 PELI2 PEX26 PFKP PGBDF PGLS PHB2 PIGM PIK3R3 PKD1L1 PLA2G15 PLAAT2 PLBD1 PLCB3 PLS3 PLXNB2 PMEPA1 PNISR POLD3 POLR2A POLR2L POMZP3 PORCN POU2AF3 PPP1R14B PPP1R26 PPP1R3B PRDM16 PRKAB2 PRKG1 PROB1 PROZ PRR7 PRRT2 PRRT3 PRSS22 PRTFDC1 PRXL2B PSCA PSMA7 PSMB3 PSMG3 PTGES2 PTOV1 PXDC1 PYGB RAB11B RAB11FIP2 RAB13 RAB1B RAB42 RAB43 RAB6A RAI1 RALA RAP2A RAP2C RASGRF2 RASL10A RASSF5 RASSF7 RBPMS RDH16 RDH5 RFX5 RGS2 RGS6 RHOF RIPK2 RNASEH1 RNASEK RNF19A RNF32 RNPEPL1 RNPS1 RPL10 RPL14 RPS6 RRM2B RRN3 RSBN1L RUSC1 SACK1A SACK1H SAMD11 SAMD12 SAPCD1 SCAMP1 SCO2 SDC4 SDCBP2 SEMA5A SEPTIN9 SERTAD4 SETD1B SETD5 SGMS1 SH2D4B SH3BGRL2 SHCBP1 SIPA1L1 SIRT7 SIX1 SLC12A2 SLC16A1 SLC1A5 SLC20A1 SLC25A23 SLC25A6 SLC35A3 SLC39A1 SLC44A3 SLC4A11 SLC67A1 SLC71A1 SLCO4A1 SLFNL1 SLK SLMAP SLX1A SLX9 SMARCC2 SMARCE1 SMG1 SNTB1 SOCS3 SOD1 SOX21 SOX8 SP140L SP5 SPATA24 SPTAN1 SSPN ST3GAL1 ST3GAL4 STARD10 STIM1 STK3 STK32A STPG3 STT3B SUDS3 SUGT1 SYNE4 SYNJ1 TAF4 TAGLN2 TAOK3 TBC1D28 TEFM TEKTIP1 TET3 TFIP11 TGFBRAP1 THBS3 TINAGL1 TIPARP TLCD2 TM4SF1 TMC5 TMEM147 TMEM165 TMEM167B TMEM179B TMEM184A TMEM223 TMEM44 TMEM51 TMEM69 TMPO TNFRSF14 TNK2 TNRC18 TONSL TOR1AIP1 TOR1AIP2 TPD52L2 TPRG1 TPT1 TRAF7 TRIM37 TRIM39 TRMT61A TSLIG2 TSPAN4 TTC9 TTF2 TTLL10 TTLL2 TUBA1B TUFT1 TYMP UBD UBE2I UBTF UNC79 UPP2 USF2 USP2 USP34 USP43 UXT VAMP1 VIM VPS13B VPS28 VPS36 VPS9D1 VRTN VSIG10L WAC WARS2 WDR11 WDR81 YAP1 YEATS4 ZBED5 ZBTB11 ZBTB35 ZC3H12A ZCCHC9 ZEB1 ZMYND8 ZNF143 ZNF225 ZNF254 ZNF276 ZNF407 ZNF566 ZNF584 ZNF691 ZNF703 ZNF850 ZNFX1 ZYX
